Source: Rummagene, which extracts columns of genes from supplementary tables. Genes are given as human symbols even where the study used another organism, and not in the table's order.

Genes (7): BDNF, CRYGD, IL10, IL17A, IL2, IL4, IL6
Column: ndt-10-1523.nxml--Unnamed_0
Caption: Laboratory variables for the three groups are presented in **Table 3**  Serum biological data returned by CORE-defined melancholic and nonmelancholic subsets and in comparison with control groupNonmelancholic(n=20)BDNFTBARSPCCIL-2IL-4IL-6IL-10TNF-αIFN-γIL-17

Paper: PMC4149384
